Source: Rummagene, which extracts columns of genes from supplementary tables. Genes are given as human symbols even where the study used another organism, and not in the table's order.

Genes (13): AQP4, TRPV1, TRPC1, TRPV6, TRPV3, KCNK2, TRPA1, KCNK3, TRPV2, TRPM4, GAPDH, KCNK4, TRPV4
Column: v1.xml-Table_1-Name

Paper: PMC9119919
